Source: Rummagene, which extracts columns of genes from supplementary tables. Genes are given as human symbols even where the study used another organism, and not in the table's order.

Genes (16): ADAM7 AP3B2 ARL8A BAP1 BORCS8-MEF2B CCDC178 CTBP2 DNAJB14 HSPG2 LNPK LRRC47 PEMT PRMT5 SNX18 STK3 ZNF23
Column: 13148_2023_Article_1522.nxml--Nearest_gene
Caption: baseline BMI, baseline FPG or HbA1c and the surrogate variable, baseline DNAm levels at 3**2**  Top 20 (of 79) CpGs differentially associated with changes in glycemic measures, RYGB versus IMISE(IMI)SNX18LNPKCCDC178ADAM7PRMT5HSPG2DNAJB14ZNF23CTBP2–ARL8ABORCS8-MEF2BAP3B2STK3PEMTBAP1LRRC47

Genes (15): ADAM7 AP3B2 ARL8A BAP1 CCDC178 CTBP2 DNAJB14 HSPG2 LNPK LRRC47 PEMT PRMT5 SNX18 STK3 ZNF23
Column: 13148_2023_Article_1522.pdf-5-Nearest_gene

Genes (27): ABTB3 ACSF2 ADAM7 BAG6 CCDC178 COMMD8 CTBP2 DCST1 DNAJB14 GABBR1 HSPA12A HSPG2 IRAK2 ITGA4 LNPK POGLUT3 PRMT5 PTH2R SLC22A17 SNX18 SSH2 SYNJ2 TBC1D22A TBC1D8 TNXB ZNF200 ZNF23
Column: 13148_2023_1522_MOESM2_ESM.pdf-0-Nearest
Caption: The top **2**  Additional file 2: Table S1. Top 20 CpGs differentially associated with changes in glycemic measures, RYGB vs. IMI. Table S2. Top 20 CpGs differentially associated with changes in glycemic measures, BAND vs. IMI. Table S3. Top 20 CpGs differentially associated with changes in glycemic measures, RYGB vs. BAND. Table S4. CpGs differentially associated with changes in glycemic measures, after Bacon correction. Table S5. Top 20 CpGs differentially associated with changes in glycemic measures, RYGB vs. IMI

Genes (26): AP3B2 ARC CAMKK1 COMMD8 FLNC GFOD2 GJA1 GNAI2 GPR62 KCTD1 LNPK MCIDAS PEMT PFKP POGLUT3 SLC16A1 SLC25A38 SNX18 SPINDOC STAT3 STK3 TGFA TIAM2 TNXB WNT11 ZNF217
Column: 13148_2023_1522_MOESM2_ESM.pdf-1-Unnamed_4

Genes (35): ACBD3 ACTB AKTIP ALDH4A1 ALLC ARHGEF33 BAG6 CROCC E4F1 EMB ERCC1 FNDC4 FOXJ3 GLI3 ILK KBTBD3 KCNQ1 KDM3B MRPL17 NIBAN3 NOS2 NWD1 PDIA4 PEX11G PTPRN2 RAD54L2 RBPJ SREBF1 SSH2 STEAP1B TACC3 TOP6BL TRIM54 UROS ZIM2
Column: 13148_2023_1522_MOESM2_ESM.pdf-2-Unnamed_4

Genes (54): ACOX3 ADAM7 ADGRF5 ANK3 BAG6 BORCS8-MEF2B CASP7 CCDC178 CCDC196 COMMD8 CTBP2 CTNNA1 DAGLA DOCK4 DYNLT1 ENPP1 FAM131C GART GCDH HSPA12A HSPG2 IL17A ITGA4 KHDRBS1 LNPK MFAP3L NEBL NGEF NTM NUP210 ODC1 POGLUT3 PRMT5 PTH2R RBMS1 RPL21 SLC17A1 SLC26A8 SLC45A3 SNX18 SRSF7 SSH2 STK3 TBC1D8 TLR5 TNXB TOLLIP TRIM10 TTLL1 TTYH2 ZFTRAF1 ZNF200 ZNF23 ZNF799
Column: 13148_2023_1522_MOESM2_ESM.pdf-3-Unnamed_3

Genes (16): BAG6 COL11A2 E4F1 FKBP5 FNDC4 GRK7 LDLRAD3 LRRC47 MBD4 NCOR2 PEMT PTPRN2 RAD54L2 RASGRF1 SSH2 ZNF180
Column: 13148_2023_1522_MOESM2_ESM.pdf-4-Unnamed_3

Genes (26): ABTB3 ADAM7 BAG6 CCDC178 CHD3 COMMD8 DCST1 DNAJB14 HSPA12A HSPG2 IRAK2 ITGA4 LNPK MAST3 MFAP3L POGLUT3 PRMT5 PTH2R SLC22A17 SNX18 SSH2 SYNJ2 TLR5 UTS2 ZNF200 ZNF23
Column: 13148_2023_1522_MOESM2_ESM.pdf-5-Unnamed_3

Paper: PMC10314401
